Paper: PMC6408395
Gene lists read by software from the paper's tables and supplementary files (Rummagene). Names were converted to human gene symbols, whatever the organism studied; row order is not kept.

Column: rsos181831supp1.docx-5-VR
Caption: Figures, Tables and Schemes
Genes (6): MIEN1, C5, POLR3F, SUPT20H, C9, CD82

Column: rsos181831supp1.docx-5-VX
Caption: Figures, Tables and Schemes
Genes (8): POLR3H, C9, C5, C12orf57, POLR3F, CD82, MIEN1, NUCLEOLIN
